Paper: PMC1175952 (part 3 of 3)
Source: Rummagene, which extracts columns of genes from supplementary tables. Genes are given as human symbols even where the study used another organism, and not in the table's order.

Column: gb-2005-6-5-r40-S5.txt--AKT1
Genes (2391): PTP4A2, SH3GLB1, NPR1, USF1, AGTR1, BDNF, PTMA, CSF2, DLX3, APLNR, ITIH4, TRIM16, RNASEH1, TBX4, GRP, PSMC4, SMAD4, PDGFA, CTNNA1, GRIK4, SART3, AGTR2, NR1I2, TFDP1, TPI1, HPRT1, TNFRSF13B, BAX, ACSM1, RPA2, GRIN2B, AKR1A1, EGR1, CD58, SIGLEC5, GJB5, SLC20A1, CHL1, SHOX, ABCB1, RPS7, ELOC, CD5, ABCG2, ADAM22, AK3, SURF2, TEK, DEDD, JAK1, FOLR1, TLE2, CHI3L1, GFRA2, SYT1, RPS12, OPN1SW, DUX3, MEF2C, SP2, SFTPC, PHKA2, RAB30, RPL35, HLA-G, CD2, PENK, CDK8, VIPR2, CDK11A, CD19, MRC1, KLF5, SGCG, ADM, GRK5, HRH2, MTCP1, NOD2, TNNI1, DHFR, ALPL, GTF2I, RAB4B, MAP4K5, PTPRC, ZBTB22, MT-ND5, OC90, DNAJB2, SIRT7, ICOSLG, RPGRIP1, VEGFA, RBL2, GPX4, ITGA1, RAB17, PGM2, CD38, EGR4, GP6, KAT2A, RPP30, ARF4, GATA6, SUMO3, CCNE1, ARSA, WT1, AQP6, KCNJ6, CD47, ETS2, DLX6, KCNQ2, CASP3, EDNRA, HSF1, EPOR, SUMO1, PITX2, FANCG, FABP2, CRYBG1, CCR3, LYL1, MMP25, PCSK2, GSK3A, PDGFB, ELANE, ARVCF, ZNF81, VPREB1, ADAMTS6, AP1G1, TRAF4, KLRD1, FHL1, ARHGEF4, RAB1A, FUT3, CD3D, ICAM2, HNF4A, CLCN4, ADCY3, CXCL3, MCHR1, PSEN2, COMT, SNX1, IL12B, H2BC12, B4GALT4, STRADB, TNFRSF19, A2M, VCL, TPP1, BIK, KAT5, HMGCS2, XRN2, PRH1, PMS2, CCL22, FLT4, SREBF1, E2F3, RRAS, TPST1, RPS6KA2, SFRP2, TAP2, MC1R, THY1, KCNJ5, PTPN3, MT1G, TRH, GP5, CFTR, ANXA5, SF3A2, MYOG, NEK4, MDH1, HLA-DRB3, RCAN1, MUC2, IL5, BIRC3, PDE4C, E2F2, TM6SF2, RRM2B, CD79A, TRIP10, IL1B, PPARG, TBC1D25, POU5F1, SENP1, RNF26, ADH7, PTH1R, ADCY2, PTH2R, GRB10, NME1, C1R, HMGB1, HP, SCN4A, AKAP6, DLX5, NCAPH, ELP1, RFX5, PRIM1, ADH1B, CCL1, ATP1A3, MAD2L1, TAT, SALL2, RCN2, SELENON, CHEK1, RHOC, DDAH2, TOR1A, TGFBR1, ATF3, POU2F1, PHLDA2, BMP2, ATF2, TNNC2, MT1E, CRIPTO, UBE2G2, RNASE3, PWP2, MMP10, APOE, HRAS, ANXA1, NAT2, ADGRB2, DYNC1I2, TNFRSF1B, NFIB, KARS1, CALCR, SPG7, MYC, MZF1, KLRC1, PSEN1, EPB41, TNXB, SNX5, GRIA4, INSL3, TTF1, CCR8, IL10RB, MAP2K1, BAG1, OCLN, DNASE1L1, XRCC2, RPS6KA5, ETV5, AQP3, NLRP2, GALNT1, SCO1, AFF1, GP1BA, EPHA5, HMGA1, SURF4, ME2, TPD52L1, BMX, KLK4, RPS4Y1, RRP1, FANCD2, CDKN1C, IFNA4, POU3F1, RIN1, GBP1, HLA-B, HM13, CCND1, GEMIN4, HMBS, SMO, CXCL8, KDM5D, PSMA2, RNASEL, CDH2, CLEC11A, RHOH, SFTPD, GPR15, CPVL, GZMB, NPY5R, CASQ2, CRTAP, HSPA13, XRCC5, EYA2, CMKLR2, EN1, CBS, TOP2B, HNRNPK, ICOS, GIP, TLR2, HNRNPH2, EI24, SDHC, PSMB3, LZTFL1, CD63, DPYSL4, CSRP2, MBP, SNCG, CRB1, NEK2, RHOQ, NTF3, CCL19, VHL, MYO7A, POU2F3, RHOG, HADHB, E2F1, DBH, BMP5, NTS, ZNF33A, SCML2, IL9R, PGR, BTG4, FZD1, KCNJ4, IL33R, SOS2, TBX15, MCC, CAPN8, PAEP, ACVRL1, APLP2, AIPL1, SSR1, RFPL2, GDF9, RAD9A, PDCD4, HAP1, FZD7, AKT2, RFC3, ADH4, BCL6, SST, NTRK2, CRHR2, PRKCG, MST1, SLC11A1, CNOT2, DUSP8, GRIK3, SFRP1, RGS2, ABCC11, FGD1, SOCS1, TGFB2, MRPL49, AMY2B, NCR3, CNGA1, FCGR1A, RAP1B, ZNF41, KCNK6, MAP4K3, RPP40, TP63, C4B, SOCS2, GYPE, PHC1, GLP2R, DSG3, CEBPA, RPL21, POLL, CDK5, MASP2, IGF2, GMFG, SERPINB3, CTSE, CCL2, PSME3, GAS2, ACADL, UGT2B15, PECAM1, KRTAP5-1, HCK, GOLPH3, PSG6, CNTNAP1, PAK1, SLC25A19, KCNA2, PPY, LIMD1, ASCL2, NDUFS3, GLRB, ZIC3, PEX2, LDHB, EGF, RGS11, MAP2K2, MBD2, ITGA5, EIF5A2, CLDN2, KCNE3, PDE4A, ARHGAP4, SLC25A6, ERBB3, TRAF1, LTBR, CXCL13, CDKL5, HEXB, TXK, ITGB6, DCTN2, POMT1, CD36, HSPA1B, OPA1, IRF8, AP1B1, SCN11A, ADA, BID, FGD2, RPN2, PDIA2, PPP6C, RGS4, FGF1, FGF2, MT-ND6, IGSF1, SUPT6H, CCND3, DFFA, ACVR1, GMEB1, KCNJ3, ID2, UGT2B7, CCR1, TNFRSF11B, TNFRSF10D, MCM5, MFN2, CSF2RA, BCL2, WWP1, RCC1, HESX1, CCND2, RPS14, LMOD2, CRKL, DEFA3, SIGLEC9, KPTN, CYP2F1, BAZ1A, POLR3G, HSPA1L, ME1, TNMD, WDR4, CDK3, PSMC5, FYN, ALDH3A1, CTSD, TRAF5, AGFG1, MEF2D, CLCN5, FEN1, ACTN4, PTGIS, COL4A6, CCRL2, RPL22, ESRRB, PSMB8, BRCA1, LAMP1, NOL3, U2AF2, MTAP, SELPLG, SIGLEC10, MT-ND1, ANPEP, FDPS, PLP1, CYP2C18, S100A5, PSME1, DSPP, SNRPD3, UVRAG, FHIT, PABPC1, CD59, SIRT3, VBP1, ADAM11, PRRG2, SETD2, GRK6, PEX3, DRC4, BCL7C, ST18, STAT2, SLIT1, PDZK1IP1, PKD1, TCEAL1, EXOC1, SP110, PLXDC1, PROP1, LTF, CCNK, TAF2, CPD, NKX2-1, TULP3, IFNAR1, S100A6, HEYL, OSBP2, MKNK1, LGR6, APLP1, ATF4, KLF13, IRS1, GTPBP6, PIGA, SRPK3, ELOA2, NEK3, FLNC, CORO2A, PRDM2, EPHB2, FRS2, BCL7B, MSI1, DLX1, CLCN7, MYO1B, RBL1, LAMP2, COQ7, CHST2, THOP1, GADD45A, FHL2, FCER2, TTR, CYTH2, BMPR2, S100A2, FOXF2, CCL13, ADGRV1, SMARCC1, CD40LG, CAPN2, MCM4, USH1C, TAF1A, PRMT2, ING1, HRK, HOXD3, NCBP1, SMN2, RFC5, ABR, OAZ1, CD37, TOM1, PEG10, PDE8A, CSF3, GNB2, HOXC10, DYRK4, EYA1, DLST, EMX1, ARR3, CXCL1, RRM2, SLC25A18, TFF1, POLK, TUBGCP2, NUBP2, ARL4A, NSD2, PDYN, HMGB2, TAC1, ABCB9, RFPL1, GATA1, EMP2, ALDH2, RAC1, FEM1B, KLF1, RAF1, MEN1, RRAD, TNFRSF10B, HOXA1, ABCC5, CD24, NRG2, FGF11, ATP5IF1, NFE2L3, CDKL2, CPNE1, MAP2K5, RAB2A, DCTN4, POLR2E, FOXO4, KDM5C, GFRA3, TTC1, ENO2, DRG1, HLA-C, NFKB1, TSC2, GIPC1, JPH1, MALT1, CDY1, CNP, CCR2, SNAPC1, TUBGCP3, ODF2, GGCX, IFNA1, NXT1, ZIC2, NES, EPX, SMAD1, TRPC3, HOXD10, LY6E, MVK, CTNND2, CENPB, DRD3, DLD, PTK2B, PKMYT1, ABHD16A, FOS, CRK, ZFP3, EPHA8, RUVBL1, CDKN1B, MDM4, IER3, RFC2, TERF2IP, PPP1R1A, CRHR1, IL6, CEBPD, PTHLH, PAX3, HLA-DOB, TLE5, EMX2, NEUROG1, MAPK12, GPER1, SHC2, ART3, DR1, DAXX, CLIC4, GLO1, ALDH1A1, GFRA4, CKS2, NRG1, LYN, B4GALT3, CSTB, SMARCE1, CSNK1G1, TYROBP, SLC26A6, MC4R, CR2, CD80, EVI5, MS4A10, FBXO4, CCNC, TRAF3, CDK9, SLC26A5, KCNK13, PCSK6, STC1, HOXB1, MAP4K1, TPM3, RBM8A, TGFB1, ZRSR2, PTGS2, DNAJB1, SIGLEC8, CST3, BCHE, AFF3, RXRG, IL10, SCML1, TNFSF8, PAX4, CELF2, GUCA1C, NDUFS7, GRIK2, VPS18, TECTA, AGRP, RAD50, PHF1, DAZ1, TBX5, MKNK2, UTS2, KLK9, FGF5, GJA1, GCFC2, CD27, ARID4A, POMC, CFLAR, TAL1, NDUFS1, SP1, GNAI3, ULK2, CLK4, SNAP23, CERKL, EZR, ODC1, MSH6, CDK6, XRCC3, RSPH14, CUL1, RDH5, ZNF165, TERF1, EZH2, ELOA, MKKS, DUSP7, IRF2, RBBP5, HOXC8, ARRB1, PDE4D, P2RY10, HOXC6, SLC22A2, EPO, RAC3, RAN, EIF1, CD1D, TRPC6, TIMM17A, APOBEC1, DHCR7, LMNA, CDK2, SLC23A1, LGALS2, ADH1A, NQO1, CASP1, NME5, CD1C, PLTP, PDE6G, NEDD8, EFEMP1, TBP, ARF6, MMUT, TNKS, CYP2A6, BTG1, PROKR2, NEUROD1, ILF2, RRAS2, C4BPA, RANBP2, GAS2L1, PTH, EVL, RNASE1, BCAR1, AIP, CDH16, APOC2, FGA, SPOP, ABL1, SLC25A27, DNAH17, PIGR, GNGT1, SRC, AHR, PRMT5, SAA1, CCS, ADAMTS5, TPX2, SFTPA2, AGPAT1, RAD17, FNBP1, CSH1, IDO1, LEFTY1, IGFBP1, EPHA1, ELF1, FGD3, AZU1, ADAM23, RFPL3, SLC39A6, GRM6, ZNF182, ROR2, NCF4, IL2RB, NFKB2, SLIT2, FRAT1, BBS2, GJB1, PHTF1, CYP3A7, SHC1, ELK3, COPB1, ARHGEF7, GPR35, NXF2, ITGAM, CDA, GSR, RAC2, CXCR2, NAT1, BNIP3, MAOB, UBE2N, MAPK9, MSH3, CHRNB1, LATS1, EIF2S1, HBB, SON, ITPR1, NGF, AMPD2, CUL4B, SOX10, TSHB, ADAM17, SERPINC1, COX11, HOXC13, JAG2, PPP1CC, BACH2, HSPA6, GPR3, G6PD, EXO1, RPS6KB1, FXN, HCRTR1, PSMA4, LRP5, LTK, GNRH1, MAP2K3, EIF4G1, MTMR1, TK1, EMP1, OSMR, XPC, CD163, BAZ2A, SRPK2, NRP1, TGFA, ITIH1, ABCD3, RAB4A, CXCR4, SULT1A1, FAM13B, SNAPC3, LIMK1, CLCNKA, PCSK1, HOXB4, PIGQ, DNASE1, KHDRBS1, GTF2IRD1, TBC1D10A, ARFGEF2, FOXC1, PTPN6, SCN10A, HOXA10, COL5A2, CFB, CLN8, SLC25A5, KLK1, TNF, CDC34, CXCL10, FNTA, SHPK, SLC26A4, AFP, CX3CR1, S1PR3, PRTN3, NAGK, KCNQ1, ELP3, LGR4, BAG5, KIF2C, EHHADH, CTCF, MATK, WBP2, PPP4C, ACTR10, SIX1, GRK1, SMCO4, GFAP, CD69, LRP1, SEMA3C, CD34, VIP, IFNA17, CLNS1A, SYTL1, LBP, RPL36, NEDD9, BMP4, GDF15, ANGPTL2, VPS11, CYP2C8, CDK4, SYN1, MAP2K6, TFPI, SNAP25, MLLT6, CIITA, NELL2, VWF, RABAC1, PGF, NFKBIA, ABCA8, AQP5, TCL1B, BACH1, MT-ND2, IFNG, TMEM11, FLT3, HIP1, EIF4B, IRF1, KCNE1, EEF1A2, FBP2, PPP2R1A, ZBTB18, TUBB, BMP7, RAMP1, GART, CD3G, SLC2A1, EGR2, SGK3, CYBA, HCLS1, TCTA, POLG, SDHAF2, CD1A, LIFR, PTPN1, TINF2, FASN, FGF6, CD1B, CLDN3, CNTF, PI3, CREM, H3-3B, HDAC5, VEGFB, DPM2, EPHB1, SIRT1, PSMA6, GAP43, ADK, HLA-A, HDAC4, SPINT1, GLI3, SH3GL2, PHKG1, MECOM, PFKFB1, VNN2, MTHFD1, FUCA1, SERPINF2, ITPA, ALAS1, ARL4D, NEUROG3, ETS1, RHO, MYD88, ALDH6A1, AK1, TP53, DYRK2, HEY2, MAPK14, KCNQ5, GBA1, SP3, CLCN3, KLK14, PLAUR, LDHA, MEF2B, MYT1L, STK25, OR6C2, CD7, GALR3, AGT, SPR, MET, UBA1, CITED2, PIN1, BAG4, SERPINB6, SLC6A9, AKR1B10, PDE6B, PPARA, PLCB2, CYP1A2, CEACAM5, EXTL2, ETV4, STAT4, GCNT1, STK3, COX15, AK2, ENO1, FGF9, SH3GL1, SLC1A6, GAB1, INS, HCAR3, C1S, PTCH1, MYB, ABCG1, IL22, ESR1, GALT, RPS10, B2M, POLR2D, CXCL2, MBD3, UBE2D1, RAP2B, FKBP1A, SLC31A2, ZFP42, CRH, HPSE, WNT4, VDAC2, PSMA5, POLB, VAV2, NECTIN1, EIF4EBP1, NEFH, FGF17, BEST1, BMP8B, TIMP4, ZFY, ADAMTS2, RAMP2, BUB1B, RFX3, PBX2, SGSH, SAR1A, STAP1, GRIN2D, GRM3, HLA-DRB1, SNRPN, PRRC2A, KLHL1, CBL, SLCO2B1, FZD9, ZNF44, GLMN, EFNA5, SELP, CCR6, CCNH, CTSB, SSB, PSMB2, SLC19A3, IL36G, RAD54L, RIT1, DHPS, FGF3, CDK2AP2, GSPT1, NPFFR1, MYH11, IL36R, PDGFRL, BST1, GSTA3, C8A, PROC, RPS9, DHX9, MLH1, IL17RA, CD68, CCR7, RFX2, GPRC5C, INSR, CDH1, RABIF, TBX3, RAB11A, AKAP3, GBP2, ALDH4A1, CALCA, RPS4X, GNAZ, KRAS, MADD, FGFRL1, RRM1, H4C7, CCN2, IGF1R, MTHFR, SLC26A3, GPC4, MLLT1, TBXA2R, HDAC6, TRADD, GAD1, RALY, ITSN2, IL15, STAM, FLNB, IL7, CD81, MMP13, FMR1, PPP1R3D, KCNA1, PIGH, COL4A2, IFNA10, SLC5A1, MN1, IRF9, KL, DUSP9, GYG2, MUC5B, GDF5, ARF3, LTA, CLK3, BACE1, CNDP2, EPS8, FGFR3, TRB, TLR1, WDR46, SIX6, PCOLCE, FSHB, C8B, PBX3, ADAMTS8, ITGB2, CD83, OTX2, PKP1, MAP3K14, NUDC, NDUFS6, RARA, CD84, CAV1, VAX1, NFIX, XIAP, IFIT3, DMC1, SLC17A2, BCKDHA, MAPT, MS4A6A, ALX4, CDK5R1, ITGAL, IL4, TRPM1, ERBB2, CDKN2C, PON2, ANK1, CEACAM6, SRPK1, SYK, S100A1, FOXE1, FLT1, ARL2, CALB1, ACTL7A, TNNI2, NEB, NCAM1, ID3, FXR2, CD70, DENND2B, KLK13, NOVA2, SMAD3, P2RX3, EPHB4, APOC3, ATP5F1A, HDAC2, BTC, CLIC2, ERBB4, IL2RG, CXCL11, FUT7, DSC3, IKBKB, MDM2, TGM1, P2RY12, RUNX2, NCOA3, RPS6KB2, DPYSL2, ANK3, JAK2, GNA11, POLR2A, NREP, DCT, SLC35A2, BPY2, MEP1A, POMT2, TP53I11, EFNA2, KLF2, POLR2F, MITF, DCK, PPBP, CCN5, FGR, ATP5PF, GC, GYPC, DMWD, TESK2, PSMC2, MYO6, MAPK6, RERG, PCBD1, TBL1XR1, CLN3, IGFBP6, NR4A1, NCOR2, TP53I3, MAP2, LAMA3, CEACAM8, TACC1, FANCA, HIRIP3, PRH2, VPS26A, ARL6, CD8B2, HLA-E, GRK3, CENPH, SNX2, RBX1, CHST3, FCGR2C, CUL4A, IGFBP4, MAPK10, FZD10, S100A13, SPARC, CSK, C4A, NTRK1, EXOC3, SLC22A1, PIAS3, EPHB6, SSX2, TYMS, RFXANK, TFAP2A, MLF1, AFF2, KCNC3, TNFSF10, PGA4, ZNF7, NSD1, RAMP3, APOC1, RELB, ELOB, GJA4, DRD5, BMP6, CD151, IL2, EIF4H, EIF5A, C3, DPP4, HCN1, JAK3, MT-ND4, GLI1, EPB41L3, FOXD1, BICRA, ADGRB3, HDAC1, ABCA4, TIMM23, ARSF, ABCD2, NCR1, NTRK3, EML2, MAPK7, SNCB, SRF, FBN2, MXI1, KRT15, LGALS12, PSMC6, FGFR2, SOX9, CXCR5, LBR, KLF10, ADRA2B, MGP, IL10RA, VPS35, NOTCH4, LRRFIP1, USF2, ERCC1, ADGRG1, PAX2, CREBBP, THRB, TAP1, SMC2, DNAJC7, AOX1, TNP2, SF3A3, EGR3, AVPR2, NUP98, NPEPPS, RALGDS, CDX2, ELAVL1, MCF2, DKK3, PKP2, TP53BP2, MMP12, NME2, SIGLEC6, TUFT1, ZAP70, HK3, SMN1, S100A3, DRD1, HOXA9, E2F4, CYCS, PFDN6, PLD2, BLNK, PRB3, PALM2AKAP2, TNFSF15, CHGB, BCL2L1, LMNB1, RANBP3, MASP1, DLAT, CAPN5, APAF1, FST, THBS1, FOXI1, MMP19, HAND2, CRY1, PTPN13, MYF6, ADH1C, PGM3, MMP11, CLIC5, EEA1, RANBP1, TLR5, PDGFRA, SKP1, HOXC5, TCN2, GALNT3, FADD, ACP4, PHF2, KIR2DL2, VSX2, FADS2, SPHK2, TFRC, APRT, CLN5, EFNB1, JUNB, MYCBP, EDN1, GABARAPL2, SORCS1, SERPINA7, HLA-F, FBXW4, UCP2, CADM4, PSMA3, KDR, EEF1G, PMS1, CCL25, IL17B, CRMP1, RHOB, FBXL3, CBFB, ADD1, RNF19A, ENTPD1, RPL30, RPS2, RAB9A, CD52, MBD4, S100A8, COX4I1, CTF1, ILF3, CDC25A, MFAP3, MICB, TP73, SUMO4, GRB7, PTK7, PRKCA, TNNI3, ILK, TNFRSF8, PSMB4, PDGFC, PIGF, IGF1, EXT2, ZFP36L1, PSMC3IP, RGS7, KRT17, MLH3, CTNNAL1, FGFR4, MEIS1, ZP2, DISC1, ABCC6, NFE2, GFRA1, PNLIPRP2, TNFRSF10A, PPP1CA, GJC2, SF3B3, ERO1A, ZP1, LMO4, DUSP4, FKBP10, PAX8, IL9, PDE6A, EIF3I, GRB2, MCL1, ARHGAP5, B3GAT1, SH3BGRL, CREB1, JUND, CDKN1A, DYNLT1, F2R, GPRC5B, NME4, MYH4, GSPT2, AXIN2, TPR, COL9A2, PDE2A, CAPN1, PMM2, PCNA, CTLA4, HPCAL1, ADGRE1, PIP, TFF2, ALOX5, PRMT1, GDNF, GYPA, RAD1, RPL28, MEF2A, UBE2E1, ABCA2, XCR1, CLIC1, TOLLIP, RAP1A, NR2F2, HNRNPF, GNAT1, APBA2, NRF1, PGM1, RXRA, CASP2, UBE2E2, CDC37, ZFX, MPIG6B, ATP6V0D1, RB1, ARFIP2, C4BPB, MAP3K3, IRF3, CHAF1B, IREB2, TFE3, TULP2, MAP2K7, PLCG1, LMO2, PDE4B, MALL, WBP1, KIR2DS2, REV3L, OFD1, ATP7A, ITGA3, KLK3, ATF1, ADAMTS1, CD53, NPAS2, FTH1, NAIP, SNAPC2, OPN3, CD4, SNURF, XRCC1, BMP3, PNPLA4, MACROH2A2, AREG, ARNT, USP12, YBX1, COIL, EDNRB, SLCO2A1, AIM2, RBP3, NFKBIB, SPTBN1, DNAJA1, MMP14, CASP10, EWSR1, VIPR1, GRIN1, DDB2, DLX4, KIT, RING1, MLNR, FAS, TCF19, TIMP1, NAB1, RAX, PSMA7, EGFR, KLRC3, LIG3, MME, GTF2F2, VRK2, RAD51, EVPL, HPS1, EDN3, DKK1, PLK1, CASP4, TRAK2, PDE9A, PAX5, HMGN1, FGF13, FYB1, MAP1A, S1PR2, MMP1, MCM10, UBE2A, HIVEP1, IRAK2, TNP1, CALM3, TBXT, WRN, GAL, IMPG1, MT1X, SLC12A2, HJV, DSC1, DDT, CHST4, HSPG2, PEX7, MAP4K2, MPP1, CNOT9, SIRT5, MARCKS, NT5E, JUN, CCL23, HOXA4, NOLC1, HCFC1, NR1I3, HNF1A, AQP4, OCRL, RNF8, MECP2, PYGM, UBE3A, ARIH1, GPX7, CHUK, MAP3K5, SOX4, ADCY5, CLEC2B, CDC42, ELAVL3, HEXA, MAP3K1, P2RY11, CTNNB1, PSAP, USP6, MTF1, PDGFRB, PSMD8, SURF1, TPO, ZFP36L2, ADAMTS3, LHX3, SCGB1A1, STAT5B, MS4A7, FZD8, E2F5, DUOX1, SNX3, FCGR3A, CSF1, CD40, MYH7, PDE1C, QDPR, SIRT6, ZNF19, F12, AKT1, KPNA2, GABRB3, CASP6, PSG3, ADRA2A, NPR3, NLRC4, SLC1A1, AMH, TFPI2, TOP1, NGFR, MAZ, ESD, BRCA2, GSTM3, MNAT1, CEACAM3, CD48, APOA4, MAF, ITGA4, STAT6, PDX1, FPR2, SMARCC2, DRD4, DUSP6, FKBP2, DNMT3A, THPO, GUCA1A, GJB2, PUDP, FXR1, HMX3, FN1, PKM, FOXO1, CTBP2, CANX, KLK8, IL18R1, EPS15, PSMA1, SPATA2, MED21, CPA1, CXCL12, EPAS1, SNX6, CD33, IAPP, CCL20, BTG2, HNRNPH1, IL13, MAGEB3, OSBPL2, SLC12A6, CHAT, IQGAP1, MAP3K12, TIAM1, CUX1, SAA2, PPEF2, S100A9, CDX1, DMP1, KLRB1, P2RY1, IKBKG, STIM1, UNG, FGFR1, HDAC7, IRF4, CNTFR, MC3R, NOTCH1, TRAF6, CRIPTO3, UBE3B, TRAF2, SLCO1A2, NF2, ITGAX, CCL7, KLRC4, CELSR3, PSMB10, MAPK11, ITGA6, TLR3, GRIK1, EXOSC3, TSPAN32, CCKBR, NFYC, PRM1, KLK12, L1CAM, KIF3B, ARFGEF1, MOS, CXCL5, ZMYND8, NPY, ALDH3B1, EVI2A, PRDM1, MAPK1, HSF4, CPPED1, HNRNPDL, FADS3, COL4A5, CNOT7, APOA2, ZBTB16, RPS6KA6, GNAI2, ERN1, ETV1, PROCR, CD72, NPTX2, PPT2, EIF2AK2, CTTN, STAT5A, HTR5A, GP9, RGS12, KCNA5, MAPKAPK2, ACTB, MLX, GTF2E2, IARS1, SLC19A1, TNKS2, SAG, DPP7, PSG1, NDUFV2, HBEGF, SNRPD2, GNA12, IL18, ITGA2, LDLR, ABCC12, NF1, MAS1, SLC2A4, BUB3, EVX2, APP, VAMP2, PPP4R1, SIGLEC7, UBE2K, CLEC2D, SIRT4, SREBF2, SPN, SH3BGRL3, CST2, IFIT2, ZNF10, KIF2A, DKK4, ERVW-1, NR1D1, IRS2, RAB3A, CDC16, LEPR, IMPDH2, EPHA2, TRPS1, SCG2, PNLIP, DPM3, SBF1, YWHAZ, ITGB4, SIX3, ALS2, RASGRF1, GAS6, CALCOCO2, CAV3, MS4A6E, IL37, ATP5PO, NHLH1, SOD2, DDR2, TIE1, MMP28, ITGAV, CDH5, RPP14, HES5, TLR4, CDKN2B, KITLG, IL6ST, NBL1, STAT1, SLC12A4, MTOR, TFEB, PROS1, SOS1, CCNB1, GPRC5A, IL11, VAV1, TXNRD2, RUNX1, EFNA4, PROM1, PPP3CA, GGA2, CLK1, KCNH7, HAPLN1, NOTCH3, PHF6, HRG, MIP, SLC15A2, UCP3, IFNAR2, FLOT1, MS4A4E, SORL1, IVL, S100A11, AMBN, UBE2D2, NPPC, PPP1R2, SPRR4, TERT, IL3, HOXD9, VTN, AZIN2, CD1E, PDE5A, GOT2, GOSR2, NR1H2, MBL2, SRSF1, LHB, MYCN, CCNT1, MAPK8, GH2, SUMO2, PLCB1, EP300, FGF7, CRYBA4, CEBPZ, RPL19, PDE3A, RPS6KA1, LGALS1, EGLN1, INCENP, LMO1, CHD4, NCF1, GPR12, ATXN1, NR0B1, WNT8A, HAT1, SDCBP2, PNMA1, CDH13, DMRT2, HLA-DPB1, TGIF2, GNAI1, AQP1, GDF7, MMP20, EMP3, CSF3R, VEGFC, CFP, NKD2, PTEN, PLA2G4A, DVL1, BTG3, MAP4, TUBG2, DTYMK, INHA, TGFB3, ZNF22, ARMCX3, GCLM, SLC67A1, SLC6A3, GRAP2, DSCAM, EIF3H, ISL1, GLI2, WDR6, MMP8, ENO3, ALDH1B1, CD6, CISH, SNW1, CYBB, FOSL2, NFE2L2, CFHR1, CYP21A2, SPINT2, NAB2, LHCGR, RPP38, PRRG4, POLA2, NCOA1, TLN1, ABCA1, SRSF11, RPS15, CDH3, FCER1A, ICAM1, NFIC, IBSP, WEE1, PDK2, ERCC3, TYK2, HSPA5, ODF1, RAG1, KLK2, RNASE2, SEMG2, BBS4, VDR, EPB41L1, CSN3, ADARB1, JPH2, SMS, DUSP2, PPP1R3C, ATRX, TAF1C, KLF8, ORM2, ADARB2, TNFRSF1A, PMP22, LAG3, IL1R1, CENPA, MAPRE2, ATXN7, RCN1, NPPB, MLLT10, RGS16, GPC5, CSAD, SIAH1, TYRP1, MT1H, VCAM1, CD28, MYF5, PEX13, NR5A1, RAD23B, MRPS12, NOAZFP, GTF3A, CBX4, MMP7, MC5R, RELA, CEACAM1, SLC2A2, CDX4, OSM, SERPINB2, PARP1, RYR2, CD74, RAB6A, NCK1, CD55, CDK7, CHEK2, VARS2, TM7SF2, RAB5A, MAFG, MMP2, GAB2, CCL8, BTBD1, PON1, FAM53C, RLN1, LIF, XRCC4, RPS13, FOSB, COPG2, VAPB, CD44, CFL2, RALA, CYP2B6, STAT3, S100A7, MKRN3, HOXB3, SERPINA5, RASA1, SKP2, MAPK13, KLHL3, CSF2RB, PCDH9, MED24, CFHR3, CETP, SIRPA, KIR3DL1, CR1, SAP30, RAB15, EXOSC8, LAMB3, KRT6B, REV1, IGFBP5, PINK1, RPA1, CD14, PIM1, USP4, BIN1, HSPA14, DSC2, POU2AF1, USP9Y, CALCB, BUB1, RIPK3, BNIP3L, F2RL3, STAG2, PRKCB, CRABP1, KCNC2, MAX, BAIAP2, TIMM10, COG3, ATM, TPD52, GRIA1, DNMT1, TLK1, BCAM, HGF, ACVR2B, PLAT, ARAF, BBS5, DUSP1, POU1F1, ARSL, IL17A, NDUFA8, KCNE2, CCL16, ANAPC4, LPL, NPAT, LGALS4, SRP14, PAX1, AP1S1, COL1A2, ARF1, ANXA11, RGS6, XBP1, CAV2, SSBP1
